Source: Rummagene, which extracts columns of genes from supplementary tables. Genes are given as human symbols even where the study used another organism, and not in the table's order.

Genes (9): AHRR, ANKRD11, CNTNAP2, CYP1A1, GUCY2D, KRTAP5-7, MYO1G, RIPOR3, TPM1
Column: ehp.1408614.nxml--Gene
Caption: the SYS identified 5 EWAS-significant (p < 1.1 × 10–7) CpGs (Figure 1A and **Table 2**)  EWAS: prenatal smoke exposure–associated differential DNA methylation during adolescence in the discovery SYS samplep‑ValueMYO1GCNTNAP2FAM65CANKRD11VTRNA1-1HCG27CYP1A1KRTAP5-7AHRRC13orf35TPM1GUCY2D

Paper: PMC4314251
